Gene lists read by software from the paper's tables and supplementary files (Rummagene). Names were converted to human gene symbols, whatever the organism studied; row order is not kept.

Genes (20): ALKBH5, FTO, HNRNPA2B1, HNRNPC, IGF2BP1, IGF2BP2, IGF2BP3, METTL14, METTL3, RBM15, RBM15B, RBMX, VIRMA, WTAP, YTHDC1, YTHDC2, YTHDF1, YTHDF2, YTHDF3, ZC3H13
Column: MGG3-9-e1547-s003.docx-0-Unnamed_0; MGG3-9-e1547.nxml--Unnamed_0; MGG3-9-e1547-s002.docx-0-Unnamed_0
Caption: of YTHDF3 enhanced, while HNRNPC and ZC3H13 decreased (GSE9891, Figure 2f; see also File **S1**)  Table S1  Click here for additional data file

Genes (26): CCL2, CD274, CD3D, CD3E, CD79A, CD8B, CEACAM8, CTLA4, FOXP3, GZMB, IL10, IL13, IRF5, ITGAM, ITGAX, KIR2DL3, KIR3DL1, KIR3DL2, LAG3, MS4A4A, PTGS2, STAT5B, STAT6, STIM1, TBX21, VSIG4
Column: MGG3-9-e1547.nxml--Immune_cells
Caption: diverse immune cells, including B cells, T cells (general), CD8+ T cells, Th1 cells, Th**2**  Correlation analysis between m6A regulators and related gene markers of immune cellsCorB cellCD79AT cell (general)CD3DCD3ECD8+ T cellCD8BTh1TBX21TNF‐αTh2STAT6IL13TregFOXP3STAT5BTAMCCL2IL10M1 macrophagePTGS2IRF5M2 macrophageMS4A4AVSIG4NeutrophilsCEACAM8ITGAMNK cellKIR2DL3KIR3DL1KIR3DL2Dendritic cellHLA‐DQB1HLA‐DRAITGAXT‐cell exhaustionCD274CTLA4LAG3GZMB

Genes (25): CCL2, CCL20, CCL3, CCL5, CXCL1, CXCL10, CXCL11, CXCL12, CXCL17, CXCL2, HLA-A, HLA-B, HLA-C, HLA-E, HLA-F, IL12A, IL12B, IL15, IL18, IL18RAP, IL1B, IL21, IL4, IL6, IL7
Column: MGG3-9-e1547-s004.docx-0-Gene_markers
Caption: human leukocyte antigens (HLA‐A, HLA‐B, HLA‐C, HLA‐E, and HLA‐F) (Figure 6; see also Table **S3**)  Table S3  Click here for additional data file

Paper: PMC7963423
